Paper: PMC8073761
Gene lists read by software from the paper's tables and supplementary files (Rummagene). Names were converted to human gene symbols, whatever the organism studied; row order is not kept.

Column: diagnostics-11-00727.nxml--x
Caption: to be expressed in the colon [39] were screened for database and literature analysis (**Table 1**)  Gene and protein expression profiles of Mg channels and transporters in humansTRPM6TRPM7MRS2MAGT1SLC41A1CNNM1CNNM3CNNM4
Genes (8): CNNM4 MAGT1 CNNM1 MRS2 TRPM7 CNNM3 TRPM6 SLC41A1
